Paper: PMC6055758
Source: Rummagene, which extracts columns of genes from supplementary tables. Genes are given as human symbols even where the study used another organism, and not in the table's order.

Column: JCP-233-7113-s003.xlsx-Sheet1-Gene
Caption: Table S3  Click here for additional data file
Genes (149): ABCA1 ABLIM1 ABR ACSM3 ADAMTS20 ADARB2 AFF3 AGPAT4 AHCYL2 AKT1S1 AKT3 ANGPT1 ARHGAP24 ARHGAP42 ARHGAP6 ARHGEF10L ARHGEF12 ATP8A1 ATRNL1 BCAS4 BCL9L BMP1 BMPER C17orf67 CACNB2 CADPS2 CDK14 CELF2 CFAP299 CLMP COL14A1 COL6A3 CRTC1 CYFIP2 CYP4F11 CYRIA DCLK2 DHCR7 DOCK6 DYNC2H1 EDIL3 EFCAB7 EFEMP1 ELF3 ELOVL7 ENPP2 EPAS1 EPHA5 ERBB4 EXOC4 EYA2 FAM117A FEZ1 FHIT FMN1 FRY GAB1 GHR GPR155 GPR176 GSAP GUCY1A2 H6PD HIVEP1 HMCN1 HMGA1 HPSE HSPG2 IMMP2L ITGA2 KANK1 KCNK1 KCTD16 KIAA0040 KIAA0319 KIF13A KIFC2 KLF4 KYAT1 LBH LENG9 LIMA1 LRBA LRP1B LYST MACROD2 MAGI1 MAGI2 MAP3K14 MCC MCTP1 MRAP2 MROH1 MYOCD MYT1 NBEA NCAM1 NOS1AP OSBPL1A PAM PARD3B PCDH7 PDE4B PDGFRB PDIA5 PHLPP1 PKD2 PKP3 PLCB1 PPM1L PPP1R18 PTGIS PTPRN2 PXDN RECK RERG ROR2 SAMD11 SAMD12 SGCD SGCE SH3BGR SLAMF7 SLC12A9 SLIT3 SMYD3 SPTBN2 SSBP2 ST6GALNAC5 STOX2 STT3A SUCLG2 SYT1 SYTL2 TALDO1 TENM2 TIMP3 TMCO4 TNS1 TRAPPC9 UBE2E2 UTRN VCAN VPS13B WTIP YIPF2 ZHX2 ZNF385D ZNF814

Column: JCP-233-7113-s001.xlsx-ZEB1ChIPfile-Gene_name
Caption: Table S1  Click here for additional data file
Genes (1884): AAK1 AAR2 ABCA1 ABCA13 ABCA4 ABCC12 ABCD3 ABCG1 ABCG2 ABHD16A ABI2 ABLIM1 ABLIM2 ABR ACADL ACAN ACER2 ACOT12 ACOX1 ACSBG2 ACSF3 ACSL1 ACSM3 ACSS2 ACTB ACTL6A ACTL6B ACTL8 ACTR2 ACTR5 ACTRT2 ADA2 ADAM10 ADAM19 ADAMTS12 ADAMTS19 ADAMTS20 ADAMTS3 ADARB2 ADCK1 ADCY2 ADGRA1 ADGRA2 ADGRB1 ADGRB3 ADGRG7 ADGRL2 ADGRL3 ADGRV1 ADH7 ADRB1 ADRB2 AFF1 AFF3 AFG2A AGA AGBL1 AGBL4 AGPAT4 AHCTF1 AHCYL2 AHR AHRR AIFM2 AIG1 AIMP1 AJAP1 AK2 AK4 AK7 AK9 AKAP1 AKAP12 AKAP19 AKAP6 AKT1 AKT1S1 AKT3 ALDH1A1 ALDH7A1 ALG1 ALG12 ALG14 ALK ALKAL1 ALOXE3 ALPK2 AMBN AMBRA1 AMOTL1 AMPH ANGPT1 ANK2 ANKHD1 ANKHD1-EIF4EBP3 ANKRD30A ANKRD30BL ANKRD33B ANKRD55 ANO10 ANO4 ANXA4 AOAH AOX1 AP1G1 AP1S2 AP3B1 APBB2 APCDD1 APOLD1 AQP2 ARAP2 ARB2A ARFGAP2 ARFGEF1 ARFIP2 ARHGAP15 ARHGAP24 ARHGAP30 ARHGAP39 ARHGAP40 ARHGAP42 ARHGAP5 ARHGAP6 ARHGAP8 ARHGEF1 ARHGEF10 ARHGEF10L ARHGEF12 ARHGEF37 ARID1A ARID4B ARL15 ARL6 ARMC3 ARMH1 ARMH3 ARSB ASAH1 ASAP1 ASB13 ASB4 ASCC3 ASIC2 ASTN1 ASTN2 ASXL3 ATF6 ATG7 ATOH1 ATOSB ATP10B ATP10D ATP11A ATP12A ATP2B1 ATP2B2 ATP2C2 ATP6V0A1 ATP6V1H ATP8A1 ATP9A ATPAF2 ATR ATRNL1 ATXN1 ATXN10 ATXN7 AUTS2 AXL B2M B3GALT5 BACH1 BAIAP2L1 BANK1 BASP1 BCAS3 BCAS4 BCHE BCL11A BCL2L1 BCL2L13 BCL9L BCS1L BEST3 BICC1 BIN3 BMAL1 BMP1 BMP6 BMPER BMS1 BNC2 BNIP1 BPI BPNT1 BRAF BRD3OS BRD9 BRINP1 BRINP3 BTC BUD23 C10orf90 C16orf95 C17orf67 C19orf12 C1QTNF6 C1orf141 C1orf159 C1orf21 C1orf53 C1orf87 C1orf94 C22orf23 C3 C3orf38 C3orf70 C4BPA C4orf17 C4orf51 C5orf46 C5orf47 CABCOCO1 CABLES2 CABS1 CACNA1B CACNA1C CACNA1G CACNA2D1 CACNA2D3 CACNB2 CACNG2 CACUL1 CADM2 CADPS2 CALB1 CALCB CALCOCO1 CALCR CALR CAMK2D CAMK4 CAMTA1 CAPN9 CAPNS1 CARD8 CARMIL1 CASP12 CASR CASS4 CATSPERG CAVIN4 CBFB CBLN4 CBX6 CCBE1 CCDC112 CCDC134 CCDC159 CCDC171 CCDC30 CCDC33 CCDC39 CCDC51 CCDC85C CCDC88C CCNA1 CCNB1IP1 CCND3 CCR2 CCSER1 CD33 CD34 CD4 CD80 CD96 CDC20B CDC25B CDC42BPA CDC42EP3 CDC5L CDCA2 CDCA7L CDH10 CDH12 CDH13 CDH17 CDH18 CDH22 CDH24 CDH4 CDH6 CDK14 CDKL5 CDKN3 CEACAM3 CEACAM5 CECR2 CELF2 CENPH CEP128 CEP20 CEP44 CEP57 CEP70 CERS3 CES5A CFAP144 CFAP161 CFAP263 CFAP299 CFAP46 CFAP54 CFAP74 CFDP1 CHD2 CHD6 CHD9 CHN2 CHODL CHRM2 CHST12 CHST9 CHUK CILP CILP2 CIP2A CIRBP CKLF CKLF-CMTM1 CLCN3 CLDN11 CLDN18 CLIP2 CLMB CLMN CLSTN2 CLTB CMIP CMKLR1 CMSS1 CNGB1 CNKSR2 CNMD CNNM2 CNOT12 CNOT6 CNRIP1 CNTN4 CNTN5 CNTNAP2 COG3 COG7 COL11A1 COL14A1 COL16A1 COL18A1 COL20A1 COL22A1 COL25A1 COL4A2 COL6A3 COLGALT2 COMMD1 COMMD10 COMMD7 COMMD8 COMMD9 COP1 COTL1 COXFA4L2 CPAMD8 CPN2 CPO CPSF2 CPSF6 CPVL CRACR2A CRADD CRAMP1 CRB1 CRB2 CRHR1 CRISPLD1 CROCC CRTC1 CRY2 CSF1R CSMD2 CSMD3 CSN2 CSNK1A1 CSNK1E CST7 CTCFL CTNNA1 CTNNA2 CTNND2 CTTNBP2NL CUX2 CWC27 CWH43 CXCL6 CXCR5 CYB561D1 CYFIP2 CYP11A1 CYP11B2 CYP2B6 CYP2C8 CYP4F11 CYRIA DAAM2 DAB1 DAB2IP DAGLB DAPP1 DARS1 DCAF12L1 DCBLD2 DCC DCDC1 DCLK2 DCTPP1 DCUN1D2 DDAH1 DDR2 DDX25 DDX46 DEAF1 DENND1A DENND4C DENR DEPDC1B DGKG DHCR24 DHCR7 DHRS7B DHX34 DHX57 DICER1 DIP2B DIP2C DIPK2A DISP1 DLC1 DLG2 DLGAP1 DLGAP2 DMGDH DMRT1 DMRTA1 DNAAF1 DNAH14 DNAH6 DNAH7 DNAH8 DNAH9 DNAI7 DNAJC17 DNAJC3 DOCK2 DOCK3 DOCK6 DOCK7 DOCK8 DOCK9 DOK5 DOP1A DPF3 DPH6 DPP10 DPYD DPYS DPYSL3 DRC4 DRD2 DSCAM DSCAML1 DST DTNA DTWD2 DVL1 DYM DYNC1H1 DYNC1I1 DYNC2H1 DYRK1A DYRK4 E2F3 E2F8 EBF2 EBLN1 ECE1 EEF1A1 EEF1D EEF1E1 EFCAB11 EFCAB7 EFEMP1 EFHB EFNA5 EGFLAM EGLN3 EIF2B5 EIF3H EIF4EBP1 ELAC1 ELAVL4 ELF3 ELK3 ELMO1 ELOVL7 ELP2 ELP4 EMB EMC9 EMCN EML1 EML6 ENOX1 ENPP2 EPAS1 EPB41L2 EPB41L4A EPB42 EPC1 EPHA2 EPHA4 EPHA5 EPHB2 EPPIN EPPIN-WFDC6 EPRS1 EPS15L1 EPS8 EPS8L2 ERBB4 ERC2 ERG ERGIC2 ERI2 ERI3 ERRFI1 ERVK3-1 ESRRG EVA1C EVI5 EVL EXOC3 EXOC4 EXT1 EXT2 EXTL1 EYA2 EYA3 EYA4 EYS EZH2 FAF1 FAF2 FAM117A FAM117B FAM131C FAM13A FAM13C FAM186B FAM228B FAM234B FAM3D FANCI FAR1 FARSB FAT3 FAT4 FAXC FBN2 FBXL17 FBXL6 FBXO2 FBXO24 FBXO32 FBXO46 FBXW11 FCHSD2 FER FER1L6 FERMT1 FGD4 FGD5 FGF12 FGF20 FGF3 FGF6 FGF9 FHIT FHL2 FIG4 FILIP1L FKBP5 FLACC1 FLI1 FLNA FLRT2 FMN1 FMO3 FNBP1 FNBP1L FNDC3A FNDC3B FOCAD FOXA2 FOXC2 FOXJ3 FOXN3 FOXO3 FOXP1 FOXP2 FPGT-TNNI3K FRAS1 FREM2 FRMD4A FRMD4B FRRS1 FRY FRYL FSHR FSTL4 FSTL5 FTO FUBP3 FUT9 FXN FYN GAB2 GABRB1 GABRR3 GALNT14 GALNT15 GALNT2 GALNT9 GALNTL6 GALR1 GAN GAS6 GASK1A GBA2 GBE1 GBP1 GBP3 GCA GDAP1 GET4 GFOD1 GFRA1 GGA1 GGCT GHR GIPC2 GJD4 GK2 GLB1L3 GLIS1 GLIS3 GMDS GMPS GNG2 GOLGA4 GOT2 GPA33 GPATCH2 GPC6 GPHN GPR155 GPR158 GPR176 GPR39 GPX6 GRAMD1A GRAMD1C GRAP2 GRB10 GREB1L GRHL2 GRHL3 GRIA1 GRIK1 GRIK2 GRIP1 GRK1 GRM7 GSAP GSDMC GSE1 GSK3A GUCA1A GUCA1C GUCY1A2 GUF1 GXYLT2 GYPA GYS2 H2BC17 H6PD HAO1 HAO2 HAUS6 HAUS8 HBB HCN1 HDAC8 HDAC9 HECA HECW1 HELLS HELZ HEPHL1 HERC1 HERPUD2 HEXB HIP1 HIVEP1 HIVEP3 HK2 HLA-B HLA-DRA HMCN1 HMGA1 HMGCLL1 HPCAL1 HPSE HPSE2 HS1BP3 HS3ST3A1 HS6ST3 HSBP1 HSD17B2 HSP90AA1 HSPA8 HSPA9 HSPG2 HYCC2 HYDIN ICA1 ICE1 IFI6 IFNA6 IFT25 IGFL4 IGSF11 IGSF21 IL17D IL1RAP IL20RB IL23R IL33R IL5 IL7 ILRUN IMMP2L IMPG1 INHBB INPP4B INPP5A INPP5B INSYN2B INTS8 INTU IQCF6 IQCJ-SCHIP1 IQGAP2 IQSEC1 ITFG2 ITGA2 ITGB1 ITGB3BP ITGB6 ITPRID1 IWS1 JAKMIP1 JAKMIP2 JARID2 JCAD JRK KANK1 KAT2B KAT6B KAZN KBTBD12 KBTBD4 KCNAB1 KCNB2 KCND2 KCNH2 KCNH8 KCNIP1 KCNIP4 KCNK1 KCNK9 KCNMA1 KCNN2 KCNQ2 KCNQ3 KCNQ5 KCNT1 KCNT2 KCTD12 KCTD16 KCTD8 KDELR2 KDM2A KDM3A KDM4B KDM6B KDM7A KHDRBS2 KIAA0040 KIAA0232 KIAA0319 KIAA0825 KIAA1217 KIAA1328 KIAA1671 KIF13A KIF13B KIF21A KIF25 KIF6 KIFC2 KIRREL3 KLF4 KLHDC8B KLHL21 KLHL29 KLHL36 KMT2C KNDC1 KPNA5 KPNA6 KRABD1 KRT1 KRT16 KRT5 KRT86 KRTAP4-12 KSR1 KSR2 KYAT1 L3MBTL3 LAMA2 LAMA5 LAMB4 LAPTM4B LARP1 LARP7 LARS2 LBH LCA5 LCOR LDLRAD3 LEKR1 LEMD2 LENG9 LGALS14 LGR4 LHFPL3 LIMA1 LIMD1 LIMK2 LIN28B LIN54 LIPG LMTK1 LMTK2 LMX1B LNP1 LNPEP LPAR1 LPAR3 LRATD1 LRATD2 LRBA LRCH1 LRCH4 LRFN2 LRFN3 LRIG1 LRMDA LRP10 LRP11 LRP1B LRRC1 LRRC2 LRRC39 LRRC4C LRRC72 LRRC8B LRRIQ3 LSS LUZP1 LUZP2 LVRN LY86 LYN LYPD6 LYSMD3 LYST MACF1 MACROD2 MAD1L1 MAEA MAG MAGI1 MAGI2 MAGI3 MALRD1 MAML2 MAN2B2 MANEAL MAP1B MAP3K14 MAP3K7CL MAP4 MAP4K4 MAP7 MAPK10 MAPK4 MAPT MARCHF10 MARCHF11 MAST4 MATN1 MATN2 MBD5 MBIP MBOAT2 MBOAT7 MCC MCCC1 MCF2L MCM3 MCTP1 MCU MDGA2 ME1 MEAK7 MED13 MEGF11 MEGF8 MEI4 MEOX2 METRNL METTL15 METTL21A MFAP3 MFAP4 MGAT4C MGLL MICU1 MICU2 MIEF2 MISO1 MKRN1 MLIP MMP2 MMP26 MMUT MNS1 MOB3B MOBP MOXD1 MPHOSPH6 MPPED1 MPPED2 MROH1 MRPL14 MRPS28 MRPS30 MRS2 MRTFA MS4A1 MS4A5 MSANTD3 MSANTD4 MSI2 MSN MSR1 MSRA MTCL1 MTERF1 MTIF3 MTMR1 MTUS2 MUC3A MUC4 MUC5B MUCL1 MYC MYCT1 MYH13 MYH14 MYH15 MYH2 MYLK MYO16 MYO18B MYO1F MYOCD MYOF MYOM2 MYT1 MYT1L MZF1 NAALADL2 NADK2 NAT10 NBEA NCALD NCAM1 NCAN NCK2 NCKAP5 NCOA2 NCOR1 NDFIP2 NDRG3 NDST3 NDUFS3 NEBL NEDD9 NEIL3 NELL1 NELL2 NETO2 NEUROG1 NEXN NFATC2 NFATC4 NFE2L2 NHS NHSL3 NID2 NINJ2 NKAIN2 NKAIN4 NKTR NLGN1 NLRP1 NMBR NMUR2 NOG NOL4 NOS1AP NOX3 NPAS3 NPBWR1 NPHP3 NPTX2 NR3C2 NR6A1 NRCAM NREP NRG3 NRIP2 NRP1 NRXN1 NRXN3 NSG2 NSMCE2 NSUN7 NTN1 NUBPL NUDT12 NUGGC NUP214 NUP62CL NUP93 NWD1 NXNL2 NXPH1 NYAP2 OAS2 OBSCN OLFM2 OLR1 OPCML OPN5 OPRK1 OPRL1 OR1C1 OR2L13 OR2M3 OR5D13 ORC3 ORMDL1 OSBPL10 OSBPL1A OSBPL9 OSGIN2 OTOG OVOL2 OXR1 PACRG PADI1 PAEP PAG1 PAK1 PALLD PALM2AKAP2 PAM PAPPA PAPSS1 PARD3 PARD3B PARM1 PARP14 PAX5 PBRM1 PBX2 PCBD2 PCBP3 PCDH7 PCDHB4 PCLO PCM1 PCSK5 PCSK6 PCSK9 PDCD2L PDCD6 PDE11A PDE1A PDE4B PDE4D PDE4DIP PDE6B PDGFRB PDHA1 PDHX PDIA5 PDSS2 PDZD2 PDZD8 PDZRN3 PEBP4 PEPD PEX2 PGM3 PGR PHACTR1 PHACTR2 PHACTR3 PHF2 PHKG2 PHLDA3 PHLDB1 PHLPP1 PHLPP2 PIAS1 PIAS4 PID1 PIDD1 PIGK PIGL PIK3C2G PIK3C3 PIK3R1 PIK3R6 PIP4K2C PIP4P2 PITRM1 PITX2 PKD1L2 PKD2 PKIG PKP3 PLAA PLAGL1 PLBD1 PLCB1 PLCG2 PLCH1 PLCL1 PLCXD3 PLCZ1 PLD1 PLEC PLEKHM2 PLG PLK5 PLSCR2 PLXNA4 PMEPA1 PMF1 PMF1-BGLAP PNPLA4 PNPLA7 POGK POLR1D POLR2M POLR3B POM121L2 POMGNT2 PON1 POU2F1 POU2F2 POU6F2 PPARG PPFIA2 PPHLN1 PPL PPM1B PPM1L PPME1 PPP1R18 PPP1R21 PPP1R2B PPP1R3B PPP2R2B PPP2R2C PPP2R5A PPP2R5D PPP3CA PPWD1 PRDM11 PRDM14 PRDM15 PRDM16 PRELID2 PREP PREX1 PREX2 PRG3 PRIM2 PRKACB PRKAG2 PRKAR2A PRKCA PRKCZ PRKN PRLR PRMT3 PRMT7 PRPF40B PRR12 PRR16 PRR19 PRR23E PRR32 PRR5 PRR5-ARHGAP8 PRSS23 PRSS50 PSCA PTEN PTGER2 PTGER3 PTGFR PTGIS PTGS2 PTK2 PTK6 PTPRD PTPRF PTPRG PTPRK PTPRM PTPRN2 PTPRR PTPRT PTPRU PWWP2A PWWP3B PXDN PXK QKI QTGAL QTRT2 R3HDM1 RAB11A RAB18 RAB1B RAB3D RABEP2 RABGAP1L RAD51AP2 RAD51B RAD51C RADIL RAI1 RALGPS1 RALYL RANBP17 RAP1B RAP1GAP2 RAPGEF1 RAPGEF2 RAPGEF5 RARB RASA3 RASGRF2 RASGRP3 RASGRP4 RASSF8 RBFOX1 RBFOX3 RBM19 RBM27 RBM47 RBM6 RBPJ RBSN RDH13 RDX RECK REEP1 REG3G RELN RERE RERG RET RETREG1 REXO1 RFC3 RFLNA RFTN2 RFX2 RFX7 RGS12 RGS18 RGS20 RGS21 RGS5 RGS6 RGS9 RHAG RHBDD1 RHBDL3 RHOBTB3 RIC1 RICTOR RIMS2 RIN2 RIOK2 RIPOR2 RLF RNF130 RNF144A RNF144B RNF180 RNF213 RNF220 RNF38 RNH1 ROBO1 ROBO2 ROCK1 ROR2 RORA RPEL1 RPH3AL RPL13 RPRD2 RPS10 RPS27L RPS3A RPS7 RPTOR RREB1 RSF1 RSPO2 RTEL1 RTN1 RTP3 RUNX1 RUNX1T1 RUSC2 RXFP1 RXRB RYK RYR1 RYR3 SAAL1 SACS SAMD11 SAMD12 SAMD13 SAMD3 SAMHD1 SATB1 SBF2 SCAI SCGB1D1 SCGB2B2 SCGN SCN2A SCN7A SCOC SDCBP SDCCAG8 SEC16B SEC22C SEL1L SELENOI SELENOT SEMA3A SEMA3D SEMA5A SENP5 SERGEF SERPINB1 SERPINB13 SERPINB5 SERPINI2 SERTAD2 SETX SF3B6 SFMBT2 SFRP1 SGCD SGCE SGCZ SGTB SH3BGR SH3GL2 SH3PXD2B SH3RF2 SHCBP1 SHISA6 SHISA9 SHLD1 SIGLEC8 SIM1 SIPA1L1 SKAP1 SKIDA1 SLA SLAIN1 SLAMF7 SLC12A2 SLC12A7 SLC12A9 SLC17A4 SLC1A2 SLC20A1 SLC22A15 SLC22A23 SLC23A2 SLC24A3 SLC24A4 SLC25A13 SLC25A48 SLC26A3 SLC26A8 SLC27A6 SLC28A3 SLC2A13 SLC2A7 SLC30A4 SLC30A4-AS1 SLC30A8 SLC32A1 SLC35D4 SLC35E3 SLC35F3 SLC35F4 SLC39A12 SLC39A7 SLC39A8 SLC52A2 SLC6A1 SLC6A16 SLC7A10 SLC7A14 SLC7A6 SLC7A6OS SLC8A1 SLC9A1 SLC9A8 SLC9A9 SLC9D1 SLCO3A1 SLCO5A1 SLFN12L SLIT1 SLIT2 SLIT3 SLITRK3 SLITRK6 SLMAP SLPI SMAD3 SMAD7 SMARCA1 SMARCA4 SMARCC1 SMG6 SMKR1 SMOC1 SMTN SMYD3 SNAPIN SNCA SND1 SNRK SNTG1 SNX7 SOHLH1 SORBS2 SORCS1 SORCS2 SORL1 SOS1 SOX5 SPACA7 SPAG8 SPANXC SPATA13 SPATA18 SPATS2L SPECC1 SPI1 SPIB SPIDR SPINK5 SPINT3 SPO11 SPOCK1 SPON1 SPRN SPRR1B SPRYD7 SPTB SPTBN2 SPTLC1 SPTY2D1 SRA1 SRBD1 SRCIN1 SRGAP1 SRGAP3 SRPK1 SRPK2 SS18L1 SSBP2 SSU72L6 ST18 ST3GAL1 ST3GAL4 ST6GAL1 ST6GAL2 ST6GALNAC5 ST8SIA4 ST8SIA6 STAC STAM STATH STAU2 STING1 STK11 STK32C STMN2 STOX2 STPG2 STT3A STX1A STX8 STYXL1 SUCLG1 SUCLG2 SULF2 SULT1A1 SUMF1 SUN1 SUPT3H SUPT5H SUSD2 SUSD4 SV2C SVOP SVOPL SYCP2L SYDE1 SYK SYN3 SYNE2 SYT1 SYTL2 TACC1 TACR1 TAF4 TAFA1 TAFA2 TAFA4 TALDO1 TANC2 TANGO2 TARS3 TAS2R1 TAS2R9 TASP1 TBC1D19 TBC1D5 TBCB TBX4 TBXAS1 TCEANC2 TCF20 TCP11 TDRD1 TDRD7 TDRKH TEAD1 TEK TENM2 TENM3 TENT2 TERF2IP TESK1 TESK2 TESMIN TEX15 TFAP2B TFDP1 TFEC TG TGFBR2 TGFBR3 THBD THEMIS THSD4 THSD7A THSD7B TICAM2 TIMM29 TIMP3 TIPARP TJP1 TK2 TLE4 TLK1 TLL2 TLN2 TLR5 TMA7 TMC1 TMC4 TMCO4 TMCO5A TMED7 TMED7-TICAM2 TMEM106B TMEM107 TMEM108 TMEM117 TMEM132B TMEM132C TMEM132D TMEM143 TMEM161B TMEM168 TMEM178B TMEM205 TMEM222 TMEM232 TMEM244 TMEM26 TMEM267 TMEM268 TMEM38B TMEM62 TMEM91 TMPRSS12 TMTC2 TNFRSF11B TNFRSF1B TNFRSF8 TNK2 TNKS TNMD TNNI1 TNNI3K TNS1 TOPAZ1 TOR1AIP1 TOX TOX3 TP53BP1 TPH2 TPK1 TPO TPRA1 TPRG1 TPX2 TRABD2B TRAF3IP3 TRAK1 TRAM1 TRAM1L1 TRANK1 TRAPPC12 TRAPPC9 TRDN TRHDE TRIB1 TRIM2 TRIM24 TRIM33 TRIM9 TRIO TRIT1 TRMT10C TRMT11 TRMT1L TRPC6 TRPC7 TRPM1 TRPM3 TRPM4 TRPM6 TSEN15 TSHR TSHZ2 TSNARE1 TSPAN5 TTC27 TTC28 TTC29 TTC34 TTI2 TTLL2 TTLL5 TTLL9 TTN TTPA TUBB2B TUBGCP5 TUSC3 TWIST1 TXLNA TXNDC16 TXNRD1 TYW3 UBA5 UBAC1 UBAP2 UBASH3B UBE2E2 UBE2E3 UBE2F UBE2G1 UBE2L6 UBE2NL UBE2QL1 UBE2V2 UBE3B UBL3 UBN2 UBR5 UBTD1 UCHL5 UGT8 UNC13C UNC5B UNC5D UNC79 UPB1 UPK2 USP10 USP11 USP13 USP21 USP24 USP31 USP8 UST UTRN UTS2 VAPB VAV1 VCAN VCX3B VIT VPS13B VPS13D VPS35L VPS37A VPS37D VPS41 VRK1 VTI1A VWA3B VWF WAPL WDFY3 WDR11 WDR3 WDR35 WDR47 WDR48 WDR64 WDR7 WDR70 WDR87 WDR93 WDTC1 WFDC10B WFDC2 WNT5B WNT7A WRAP73 WSCD1 WSCD2 WTIP WWOX XKR4 XKR6 XPNPEP1 XPO6 XRCC5 XXYLT1 XYLT1 YIPF2 YIPF7 YTHDF2 ZBED2 ZBTB16 ZBTB20 ZBTB46 ZBTB49 ZBTB8A ZBTB9 ZCCHC14 ZCCHC2 ZCCHC7 ZDHHC17 ZFAND3 ZFAT ZFHX3 ZFP42 ZFP62 ZFP64 ZFPM2 ZHX2 ZMAT4 ZMYM2 ZMYM5 ZMYND8 ZNF114 ZNF132 ZNF140 ZNF142 ZNF254 ZNF302 ZNF367 ZNF385D ZNF407 ZNF438 ZNF442 ZNF462 ZNF516 ZNF521 ZNF536 ZNF580 ZNF608 ZNF618 ZNF624 ZNF680 ZNF70 ZNF701 ZNF726 ZNF804A ZNF814 ZNF827 ZNF846 ZNHIT6 ZNRF2 ZPLD1 ZSCAN31 ZSCAN9 ZSWIM5 ZSWIM9 ZWINT
